Paper: PMC3992516
Gene lists read by software from the paper's tables and supplementary files (Rummagene). Names were converted to human gene symbols, whatever the organism studied; row order is not kept.

Column: mtm20135-s1.pdf-0-Unnamed_1; mtm20135-s1.pdf-1-Unnamed_1; mtm20135-s2.xls-Dataset_S1-Unnamed_1
Caption: heart, liver, lung, and ear-notch tissue samples to be stained for β-galactosidase (β-gal) (see **Supplementary Table S1**)  Click here for additional data file
Genes (19): SLC6A5, MKI67, POGZ, TRH, GFAP, HCRT, PCP2, GPX3, CCKBR, ICMT, AVP, FEV, CLDN5, NTSR1, UGT8, TNNT1, NR2E1, DCX, CCL27
